Paper: PMC10963792 (part 2 of 2)
Source: Rummagene, which extracts columns of genes from supplementary tables. Genes are given as human symbols even where the study used another organism, and not in the table's order.

Column: 41598_2024_57794_MOESM6_ESM.xlsx-Sheet8-Unnamed_3
Genes (1964): POLR3A, YY1, RAP1B, C1QTNF2, BCOR, RSBN1, USP30, RAPGEF3, ZNF644, FAM20A, TIMM10, CDHR5, RNF138, JUND, PAPPA, IKBIP, UBE2B, WDR41, UBP1, ZBTB1, L3MBTL2, NDOR1, ZNF610, HCLS1, PCM1, PA2G4, LIN7C, POLL, MED15, LCP1, STXBP3, ARCN1, FASTKD1, GPR83, LMOD2, MYT1, VAPA, MMAB, TMEM9B, CBX3, PNPLA2, SMS, MVP, TOP1, MDFIC, HDAC6, INPP4A, AVPR1A, AP1S2, ULBP1, FUT3, LRGUK, NKD2, CREM, IREB2, TXNRD1, BICC1, BCL11A, PYROXD2, PPP1R42, MRPL17, HOXA11, WDR93, SFPQ, LHX5, PAX4, SEMA3A, AKT2, CLRN2, RAB8B, SAFB, CLDND2, DRC12, SLC33A1, RRAGA, CAP1, TM7SF2, ECHDC2, PTX3, PABIR2, ABCF1, CTBP1, GLIPR1, TMEM123, ZNF423, ADAM9, SNAI2, TSPAN18, HEYL, GDF5, SMAP1, ZNF562, FAM124B, RAB30, CBFB, HSPA13, NRN1L, ZNF107, NFE2L1, KLF4, IRF3, MAGEA12, SP1, GATA4, JAK2, ANKRD39, ZNF384, TESK1, SMARCE1, SLC38A2, HHEX, LSG1, TMEM80, CYP2W1, CCDC154, QSER1, TGIF1, SEC16B, GRIK2, CALD1, CNGA1, FTSJ1, E2F5, HOXA6, FAM184A, CTNNB1, IL3RA, ESR1, RAB14, SNX24, GPLD1, ETS2, TMEM40, SP2, RIOK1, RLN1, LCNL1, TMOD2, TTC38, XYLT1, GJC1, FOS, HNRNPA3, MIXL1, CKM, HNRNPK, MESP1, PLPPR3, TAL1, FAM186A, PIGZ, LCP2, BCLAF1, MIER1, FBXO43, FAS, HCFC1, DPYSL4, ZNF71, MT1M, ARMC7, ADGRB2, REL, RAD9A, ARMCX3, CRY1, PTBP3, EMILIN2, RYBP, AACS, BCDIN3D, HOXA7, SLFN12, GPATCH2, IRF2BP2, RRP36, CCT6A, SRP19, ACTR3, OR1F1, PRRC2C, CDC40, NUDT14, UFM1, NFATC1, PHF8, STXBP5L, PDE4B, TAF1, ALDH1A3, RRP1B, RAB11FIP2, WBP2, RUNX1, SAC3D1, FUNDC1, LY96, ATP10D, SLC15A3, SNRPB, KIF25, RUNX3, CDC37L1, FSCN1, PHLDA3, SLC9A6, CREBBP, UGT2B4, DNMT1, CPA5, CCT3, DNAI7, TMEM216, ACBD4, GNL3L, TMEM139, DRC4, TMPRSS2, AGXT, PEX11B, MTRF1L, DNAI1, GPHN, TMEM239, PRDM1, ARSI, TSHZ1, PYGO2, MAPK8IP1, SLC43A3, CNPPD1, SLC29A1, MBNL1, MGAT3, CD53, ACAP3, PAPOLG, ZNF32, SMAD2, PDE4A, CIB3, ADIG, MYL11, GMFG, NR2F1, SRPK1, CTSC, PARD6A, LSM5, INPP1, ACTC1, DPEP1, SEC31A, USF1, CDSN, RSPH1, ADRA2B, STAT1, OLFML2A, BCCIP, UBE2K, HSF1, SPI1, CHD2, MRFAP1L1, PCSK5, ADGRG2, ZP1, CHST11, MAPK1IP1L, RASGEF1C, KCNN1, SLC2A4, GPBP1, GALNT12, ZNF174, PCSK4, GATA1, RPL31, DHX9, CAMSAP3, NFIA, EDEM3, DDOST, ZFX, RNPEP, IFT80, SPC24, CPSF6, FADS2, SLPI, SOWAHA, CNOT6, NCOA5, PGAM2, RTF1, PSEN1, TPMT, GNLY, SUOX, SYDE1, SLC36A4, ZNF365, GNB4, ZBTB40, GCLM, CD47, MPST, KLF14, SLC38A1, AGPAT2, PTP4A3, OTOP3, CMC2, MAF, CUL7, MTHFSD, HSP90B1, HDAC1, PNRC2, POLR2H, MRPL48, SULT4A1, TLK1, ZNF121, LZTS1, ABCE1, LDHC, THRB, IGFL4, KIF24, KBTBD2, KCNF1, RAD51, UFC1, GPT, PVALB, JCHAIN, MED28, ZBTB7A, PKD1L2, KDM1B, KLF10, GPR27, ZBTB2, ADGRG1, MCF2L, ITGA11, ZNF76, OSTC, RASSF9, INTS8, CCND2, KLHDC8A, CMTM8, TAB2, NFE2L2, RNF149, EPHX4, GLIS2, ARID1B, SERPINB2, EED, SMAD5, LRRFIP1, NCOA4, TSC22D2, ANKRD17, KLHL2, COPB1, TMEM63C, RNF113B, TFDP1, KBTBD8, NUCLEOLIN, STK17A, EHD3, NMI, SHOC2, CLIC2, WTAP, GPT2, MAZ, ODC1, DIDO1, MLKL, EBF1, MAST4, NGLY1, RAE1, LY6K, LIMS2, MITF, TAF2, FBXO36, LPAR1, RANBP2, DEF6, POMT1, ITGAV, STK4, SDK1, PHF20L1, RB1, MAFK, PHLDA1, PHF7, ANKRD53, CFB, BRF1, DNAJC30, POPDC1, SCRN2, SEC24D, PDK2, LDB3, TPPP3, TBL1XR1, FOXA1, TMEM165, HNRNPAB, HEY2, CCT8, CCR10, SUGT1, BRCA1, KIRREL2, B3GALNT1, DLG5, PPT1, CTR9, HLF, MAP3K8, FFAR2, ZNF613, HNRNPR, ZNF92, FBXO5, ADGRV1, ANKMY1, MID2, ZBTB11, MMP24, KDM4B, KRT14, WDR82, PPIL6, KPNA3, TNNT1, PTTG1, PNP, GLB1L3, NUP50, HSF4, CASP4, USP43, BCAN, LMAN1, BCL6, TSPO, IL1R1, SELPLG, NOS2, GGA2, TAF6L, RGS11, NFYB, MRPS18A, DOLPP1, WDFY3, TRIP4, RP2, GCK, USP1, TNNC2, HNRNPA0, MYL2, PLEKHG4B, SPPL2C, HDGF, BIRC2, POLR1E, DUSP14, PRRC1, FOXP3, NUDT21, MORC3, MLYCD, CYP1B1, MYBPC1, MAP3K7, NFYA, NFYC, AKR1D1, EFR3A, CACNB1, KLC4, UBASH3B, CEP350, LSM14A, KCNH4, ZKSCAN1, FASN, REEP6, SIRT6, BCAM, EEF1A2, GATM, DNMT3B, SALL2, SPINK4, GLMN, ZNF217, GFOD2, ALOX5AP, MAS1L, GTF2F1, NRF1, PSME4, LRRC59, OR2T2, RFK, KIF1A, RGSL1, HELQ, SRPRB, MSL2, PLEKHA2, ZC3H15, VRK1, ZNF18, HDAC2, PHYHIP, TMEM106B, CA8, NFIL3, KLHL30, KIF18B, PRCD, SPIN1, NLRP14, GAS2, ACSS3, CYTL1, EEPD1, CSGALNACT2, RAB34, EML4, HSPH1, SEMA4C, CACNG8, WDR43, ZNF324, CSNK1A1, AEBP2, MARK3, SLC25A10, ESPNL, FARP2, ZNF8, CHTOP, KDM1A, POLR2A, SIPA1L2, FOSL2, HNRNPH3, SAMD5, TSC22D4, ZNF341, CAND1, UCP3, A4GALT, SCRT2, TSLIG3B, GMFB, PPHLN1, ITFG2, CTCF, ZFTRAF1, METTL14, PRDM12, B4GALT6, ZFP41, HES2, GOT2, ZMIZ1, DNAJC2, AKAP10, PRKAR1A, FNBP4, OBSCN, USP15, ZNF197, STOX2, ELMOD3, ATM, TMEM62, ASGR1, SUZ12, TPM4, ITGB8, PRDM2, CHD1, EIF2D, MTRR, THAP1, ZNF354C, APOA1, RAP2B, TEAD3, ELK1, BCL11B, B9D1, ZNF805, KRT20, FHL2, TBKBP1, AFTPH, STXBP1, FOXP4, ZNF589, NUP85, ETV1, ZNF101, HOXC9, MTA2, MYC, NCF4, STOX1, UBE2N, CPSF2, PPTC7, GLIS1, ZC3H7B, KLHL20, EPHA1, MFHAS1, SPON2, CDK16, OSBPL9, IVNS1ABP, USP8, CAB39, PELI3, CYP3A4, SATL1, TMEM52, PIK3R1, YBX1, DIP2B, TFCP2, CDHR4, LRRN2, TEAD1, IQGAP1, CD44, MORF4L2, AMHR2, RAB10, ZNF292, ATG4C, ABCA2, RFXANK, SCNN1D, ALPK3, CLCN7, USP48, DMRT2, NAA10, AQP5, HIC1, ELF2, HAS1, ZFP2, INTS6, UCHL5, CCDC38, UBA3, GPD2, CLIC1, GYG1, PGK1, RABEP1, RNF19A, SMCR8, CMTM3, MTR, ATP6V0B, FOXA2, HPRT1, PTPRC, CLSTN2, SPEN, ELF3, RBBP5, SAMD7, RTN4R, CLIC4, HMX3, PLEKHB2, KDM5B, GPM6B, GOLT1B, ZC3H11A, GCH1, NR2F2, CCPG1, SERP1, GMEB2, KLC1, VAMP8, ANKRD24, TOPORS, NKRF, TST, MLLT1, RXRA, IFI16, IKZF1, DDX20, CASS4, SMC5, TRMT61A, SLC26A2, PF4V1, SERPINB1, NIPBL, USP38, ARHGAP20, DONSON, MANEAL, ASNS, PLA2G6, GREM1, PRSS12, NRAP, EZH2, PPP1R8, TFE3, EBPL, NFKB1, SET, DFFB, SLC15A4, HBP1, SLC25A34, TNFSF12, BSND, NPL, MYH7, RFX7, POGLUT1, PROCA1, E2F6, SYCE1L, DNM2, PDZD11, ETV4, SIX4, PPP6R1, DKC1, SF3B1, TAX1BP1, CHD4, CEBPD, POLM, MAK16, TCF3, TBC1D30, OGDH, RCOR1, PPP4R2, IRF1, MYL9, KLHDC10, SLC27A1, ZNF274, RTL1, PITX2, KLHL6, PPP2R5C, MYADML2, HOGA1, ZNF776, CREB3, VCF1, ACTR1B, TREH, RNF145, TANK, IGDCC3, NR2F6, TMEM161A, XPOT, TRA2B, COPB2, SREK1IP1, RXRB, UBXN4, RBAK, YTHDC2, ZHX2, SNRPB2, MLX, POM121, TKFC, RFX3, TEX30, DEFB132, KLF8, TIMM17B, EZH1, SECISBP2, METAP2, IRS1, ZNF707, NAALAD2, SLC25A24, ARHGAP26, PLEKHN1, SERPINA3, NTS, CWC15, SGTB, MYOD1, CFAP100, TEKTL1, FGF22, OSTF1, ABCD1, ECEL1, E2F4, MYL10, MTX1, BTBD17, UBTF, TYW3, COMMD8, CEBPG, ECSIT, TFAP4, BDP1, SMTNL1, PCTP, RNF115, PPP5C, EIF4G3, MEF2A, FOXJ2, WNT7A, KLF5, TGFBR2, EXD3, ZCCHC13, SREBF2, TNNI1, MKNK2, SAP30, PDCD4, IER3, VWA1, GNL3, BCAT1, CREB1, RARA, AMD1, PRRT3, IGFN1, NKX2-1, ANKRD45, FNBP1, BATF, FOXL1, POU5F1, NANOS3, AP2B1, CS, SACM1L, ESM1, ZSCAN2, CAVIN1, MANF, CELSR3, DNAJB11, CKS2, ILF2, FLT4, TMEM45B, LIN54, TBX21, FAM91A1, ATP1B3, HPS5, RNF43, TNKS2, ETV6, HNRNPF, BBS9, ANKRD2, BCKDK, NEK8, RBM22, CA12, PNRC1, BCAR1, DECR2, MTAP, PIWIL1, SULT1C4, RAI14, ATF4, HAT1, FIZ1, MCM3, ATP13A2, XRCC3, LYSMD2, TMEM167B, KRT36, MAPK11, GTF2F2, RAF1, KDM5A, DTX3L, TMEM130, BORCS6, TMEM129, ZNF207, MAP1LC3C, KLF6, LRRC28, CCT7, CHD7, ACER2, GYS2, UBE2D1, CHD1L, SMC4, MYPN, RIT1, TNFRSF10B, CFAP263, MCM7, WDR75, TRIM27, ZER1, ST6GALNAC1, COX6A2, GFAP, TAC1, ZFP37, RNASEH2B, CLTC, TGS1, KHDC1, RBMX, ETS1, RAB26, PTPN23, ESRRA, PDX1, HMGN3, HNF4G, SLC25A35, TBC1D10B, SIN3B, WDR24, ARAP3, TRIP13, SDF2L1, SHANK3, ZNF202, CASP2, LSM11, GTF2E2, DDX18, CEBPZ, YTHDF2, KLF16, RBPMS2, DNAJB2, OGFOD2, CPLX4, CPEB4, SP4, ADAM8, MADCAM1, MYO15A, LTV1, OMP, PDP2, PLSCR1, ACTL6A, EGR2, SLA2, MAPK7, CXCL6, SIRPB2, CARD16, RARRES1, SLC50A1, C1RL, NCOA7, SEC31B, TMUB1, ENO3, SMAD4, GSR, USHBP1, IRX2, DSE, SLC6A8, ERP29, ALKBH6, MGAT2, DAB2IP, TDRD3, PLEKHF2, SOX15, ARHGEF40, CAMK2G, ITGA2, LGALS14, ARF3, LCAT, WFIKKN1, BLOC1S2, API5, PTH, RPL22L1, ZNF267, MOB1A, BCL3, HMGCR, DTNA, ZNF585B, HSPA5, DDX21, SERPINA10, VWA3B, SIX5, SNRPE, NEB, MAPK4, MXD3, RIMS2, NCOA1, COG6, MLXIPL, IQGAP2, BTBD18, C7, PRPS2, TMPRSS11D, ELOVL6, FBXO17, CNNM2, RBMXL1, ST6GAL1, ALG13, PREPL, ACTR2, ADAMTS2, IPO8, RORB, NOP2, SIN3A, PHOSPHO2, NUS1, LDLRAD1, MAPRE1, KCNC1, CKAP4, SHROOM1, PSMC3IP, USPL1, TMED7, C3AR1, DUSP9, SNX15, SLC61A1, DOCK2, DNAJB14, FGFBP3, GATAD2B, HRC, THBS1, PACS1, KCNJ11, CALB1, RFX1, TRIM22, FOXI2, OR5B12, HSPA14, SRSF1, MEFV, ASCL1, DNAJB13, SETD6, SETDB1, GFI1B, RBM27, ID3, AKT1S1, ADO, CUL3, ABI1, ARHGAP30, BZW1, ZBTB26, IL4, PPP1CB, CTCFL, PAQR6, UBE2H, NRL, FAM149A, ARHGEF16, MBD2, GTF2IRD1, HDAC8, JOSD1, SMARCA5, SPACA4, POU2F2, ZNF394, MXI1, PRPF38B, DEK, LRRC26, ATF2, TRIM63, CES4A, TCF7L2, MIOS, SLC38A7, KNTC1, DKK2, INSIG2, IRF4, NUFIP2, KIAA1217, MAX, SGK1, WAPL, NANOG, ATF6, SREBF1, SKIC2, IRX3, MAGT1, KLF13, SCARB1, GLYATL1, TRAK2, GABPA, SPCS3, TIGD5, OLIG2, MIS18BP1, FBXW5, GEM, FOXA3, ABHD11, ZBED4, COPS7B, EPHB4, PGAM1, PRPS1, SRSF10, EMB, KLK12, MKRN3, IFT81, AGGF1, SNX32, CCDC78, RNF133, ADAMTS10, PGAM5, SOS2, EVX1, TEAD4, PHKG1, ACSM5, PPIH, GBP3, PLRG1, LYSMD3, TIMM17A, SRGN, NR3C1, UBLCP1, DOK1, FSCN3, BCL2L13, IL18, CACNB3, TTYH1, ATG9A, MAFF, ING3, IRGC, YTHDF3, CCDC124, ATF3, GLRX, AMPD3, WFIKKN2, P2RY2, KLHDC7A, ANKRD9, DPYD, NAGK, BRIX1, ZNF335, ARPC5, EGR1, NDUFS8, STK17B, KLF7, KRAS, TSN, PHLDB1, LEF1, MSANTD1, ZNF366, KCNQ4, NECAP2, SLC45A1, RAB31, LAG3, RAD21, ARID3A, TCF15, CASP14, GALNT7, UGCG, ADAM15, ARRB2, GPBAR1, PPARG, DMPK, TMEM143, ZNF331, APC, RNF4, TRIM28, DAO, ADAMTS8, AGPAT5, OAS3, PBX2, ADAMTSL4, TARDBP, TUBA1C, LARP4, NDNF, TXNDC17, FGFRL1, SLC39A10, ZC2HC1B, ADCY6, PLEKHJ1, PRRG2, ETV5, PIK3AP1, ZNF524, GORAB, AGPAT3, SHH, CYP46A1, APOC2, NDRG4, KRTAP5-9, TTC36, KPNB1, GAS2L1, TMBIM4, IL17REL, SPPL2A, KAZN, SYNPO, SLC30A1, HES1, DHX36, TRIM6, HOXC10, SCNN1B, RHBDD3, PSMA4, CTIF, ASNSD1, SIRT3, ZNF143, FKBP5, TINAG, JUN, TNFAIP3, PPCDC, MGA, NOL8, HOXC6, ZNF138, TIPRL, ARID5B, EPB41L3, SLC25A42, SCRT1, DDX3X, NR4A1, GAMT, IPO7, TCF7, KRTAP4-11, VPS50, NCOR1, CCNJ, CDKN3, HNF4A, RIOK2, PAK1IP1, RAB40C, NCEH1, NOLC1, SLC30A2, MED16, HNRNPC, ZNF22, CELA3A, DLK1, TAF7, MYBPC3, NEK4, BUB3, ZNF264, TRIB1, MAGOHB, GARIN5B, ZRANB2, ELF1, G3BP2, SYNDIG1, TAF1C, TNFSF13B, UBQLN2, TMEM37, TNFRSF8, PABPC1L, PIGB, PAQR9, TYSND1, UNC5D, CCDC89, MYO18B, SLC2A6, THRAP3, NPBWR2, ALDOC, INF2, SP3, HECA, NOVA1, FOXO3, NAA50, RAB12, ARRDC4, HSPG2, KCNK7, ZNF488, BBX, EIF3J, NEDD4L, NONO, CREB3L1, TAF8, CIMAP1C, DRAM1, ATP1A1, LPAR3, DRC2, POFUT3, PSMA1, DPF2, SMC3, RIPK2, CEP170, GLI4, HRCT1, CBX8, IL17RE, KCNH5, RERE, SYP, ZNF16, HYLS1, NEIL1, DYRK2, HMG20A, TRAF2, ULK4, BAZ1A, ZNF639, NFE2, SOX11, PDIA4, CORO2B, RGL1, ZDHHC7, MYEF2, ZNF83, DES, ZNF239, HSD17B13, NAP1L1, ADGRB1, ZWILCH, PKNOX2, LRFN4, TMEM87B, RPAP3, ANP32A, PEX11A, HES4, CADM4, CRYM, LLGL1, PALM, UBE2D2, HDAC9, STMN2, ZNF821, NEK6, FLYWCH1, CNGA4, ATP1B1, SIKE1, ADORA1, APLNR, MTA1, ART5, TEAD2, COX6B2, PPARGC1A, ARID4B, GABRE, PTBP1, VPS4A, ANKRD13A, DDO, IFNGR2, C8B, ARL13B, REST, SYT5, GATAD1, PRRT4, ARF6, RECQL, OXER1, CDC42, NAA15, ATP6V1B2, FOXK2, USH1C, M6PR, TCERG1, CRYBB3, FAM3A, PMM1, ZFP3, SCAI, CINP, CCNT2, SERTAD2, UTP3, ZNF407, ASIC4, PDPN, CTBP2, PFN4, HAP1, APPL1, POLE3, MTA3, MYB, PBX3, DUSP22, SOCS4, CTSS, EFTUD2, ZFYVE16, AADAC, KRT18, SP7, ZNF530, ADNP, LBR, EDEM2, HIF1A, HEXIM1, BTN3A3, SALL1, FHIP2B, MBD4, SYT8, RPS6KC1, APOBEC2, FNDC3A, PRKACB, CDH23, SRF, KMT5B, SGCA, C2, ARNT, PDIA6, HSPB7, GDPD3, XRCC5, CAMK2D, CA7, PI4K2B, HAND1, CSE1L, PTPRU, DDN, STAT3, ZNF630, CYBA, PRDM10, SERPINE2, PAPOLA, RAN, PPIP5K2, FJX1, IL7R, MYBL2, USP51, SLC20A1, SMPD4, FGFBP2, ZNF7, TUBG2, PTGR3, KIF5B, NOTUM, SLC27A2, TFRC, TBX3, CEP57, DCAF13, EPHB1, RNF187, CEBPB, TMEM120B, CROCC, ZBTB44, TNC, LDHD, FAM81B, SENP6, USP34, PAX5, LEPROTL1, SDC4, SCD, ATP6V0E2, DRAP1, FAAH, MAMSTR, PPP1R21, DAZAP2, ADAM33, RAX2, RFX5, SLC30A7, SRSF2, DHRS11, FCF1, CDC42SE1, TGIF2, ZNF12, TCF12, MYCN, ARFRP1, KDM5C, PPP4R1, TNNC1, S100A1, SERPIND1, LAMP2, RYR1, COX20, RHBDL2, GSDMB, RCOR2, KANK3, CHIC2, TPP2, CLNS1A, PKP1, INSM2, FXYD3, CCDC69, RAG1, HIP1R, PLD4, C2CD4C, GSTM5, ZNF382, AKR1E2, CFAP157, HNRNPU, DDX6, SLC22A11, PCDHGB6, CAPZA1, GTF3C2, SRP72, SERBP1, PRSS27, WRNIP1, LY6G6D, KAT2B, PER1, CPNE3, KRT72, TGFBR1, MARCKS, KCTD7, TBPL1, FNDC3B, TP53BP2, ZNF623, FGF8, ZSCAN10, TMEM234, CD38, PKNOX1, MNT, TNPO1, ZNF146, GBA2, PLEKHG6, SOX5, ZBTB17, PTPN2, DCTPP1, MRPL3, MYNN, KLHL28, RELA, CCAR1, SRSF7, CYP2A6, ENC1, JUNB, SDAD1, PIWIL4, MEF2C, ZNF263, SKAP2, NIPA2, KCNT1, POFUT1, ZNF641, DNAAF10, ZDHHC19, ASPG, BAP1, ARL5A, LAPTM5, ARHGEF7, ACTN2, HDAC11, HSPA4, S1PR3, GNL2, LAPTM4B, SLC2A4RG, CXCL1, CHSY1, TCAP, LAMB3, LACC1, KRT79, SNCB, FST, SRSF3, LGALS12, ZNF2, KRTAP2-4, DUSP7, ADAMTS12, PCDH1, NR2C2, ARHGEF17, PPARA, ANP32E, SLC16A8, SYNCRIP, RASSF2, TLR1, POGZ, PDIA3, MXD4, CASP1, ALPI, ZNF33B, DMAP1, KCNAB1, KIF1C, VWA5A, MBD1, SPR, TBP, DNAJC3, BAX, ENTREP1, RRN3, SLC6A7, HCRTR2, SOX13, SLC44A1, EPB41L4B, TTLL12, SMU1, NRBP2, SLC6A15, MAP4K4, COQ6, NKX2-8, C1QL4, CABLES1, ANGPTL8, IRF2, SLURP1, TMBIM6, EHMT2, PPP1R2, ZNF496, PML, TINF2, ZHX1, BACH1, CCT2, DUSP12, NIPAL2, PAFAH1B2, PRELID2, FOSL1, MTMR6, ORMDL3, RXRG, NUCB2, PCYT2, ZNF24, SSR1, GLYCTK, OAZ3, MTHFD2, SORD, ITPKA, IRX5, NNAT, SOX3, B3GNT6, NSMAF, MAFG, TRIM24, KLF1, KAT2A, RBM12, NFIC, KALRN, MAPT, IRAK2, PPP1R1B, BHLHE40, TMEM53, MYOM3, GADD45A, TMEM38B, CKB, LUZP2, RPL36, FBXL6, SREK1, ZNF786, GATA3, TET3, CASP3, TOP3A, MAP7D1, ZEB1, TMEM18, APOL5, CISD3, NOP58, CPT2, NFRKB, GPR17, CDC5L, ERAP1, CHD9, MAN1A1, GATAD2A, STAT5A, ZNF584, WDFY1, CCDC142, G3BP1, HMBOX1, NAMPT, MYO1A, TSPAN16, BOK, SUPT5H, SON, TOP3B, MYOT, MAP2K4, TELO2, KRT19, USF2, EVPLL, SAMM50, ASPNAT, RLF, PDZD4, RAB28, HNRNPA1L2, GPIHBP1, PLEKHH3, NOTCH4, EMP3, GFOD1, BTNL9, FGF12, CUX1, RBM47, GCC2, AQP7, TOB1, TMEM39A, ZC3HAV1, GTF2B, PPIL1, FOXM1, HOOK2, SNRPD1, GNAI3, ATXN7, AGFG1, SEC23IP, SLC29A4, BIRC3, MCOLN3, PRKACA, SNRNP40, REPIN1, PWWP2B, CNOT8, TOX2, ZNF547, SAXO4, GPR65, UBTD2, MYOZ3, MTMR3, SAMSN1, GATA2, ZNF124, UBE2J1, PPP2CA, GIT2, DCUN1D5, LEFTY2, CRB2, NOL11, ING2, MLPH, STAM, NR1D2, SSRP1, NOD1, PRPF40A, MB, WT1, ZBTB33, CGGBP1, ATP2B1, KRT7, TM2D2, ZNF558, LEPROT, FAM117B, MEF2D, CD70, PCNA, KLF11, ZNF140, IL27, RNF2, TSPYL6, HMG20B, MESP2, MAT2A, IBTK, CEBPA, UCK1, CYBB, GTF2A2, GATA6, ACTA1, LAMA5, KLHL31, SMARCA4, ZNF512, ZFP64, LSS, ZNF219, NKAIN4, FANCE, HIGD1C, VIPR1, MARK4, ZNF385A, ZNF175, RAP1GAP2, EP300, TTYH2, SLC71A2, RHOU, ATF1, MYOM1, ID2, CYP4F22, XPO7, PRF1, KLF9, EDEM1, XRN2, SRP54, SLC35B4, RSL24D1, F12, E2F1, WNT11, RNF44, NUP58, MCL1, CA4, ZNF580, MAP4K5, VN1R2, ABHD2, PAK2, ZNF501, KLHL9, SRPK3, TMEM175
